Source: Rummagene, which extracts columns of genes from supplementary tables. Genes are given as human symbols even where the study used another organism, and not in the table's order.

Genes (1864): A1CF A2M AAGAB AARS1 AASDHPPT AASS ABCA1 ABCB1 ABCC2 ABCC6 ABCD3 ABCE1 ABHD2 ABHD3 ABHD5 ABI1 ABI2 ABI3BP ABRACL ABRAXAS1 ACAA2 ACAD11 ACADM ACAP2 ACBD3 ACBD5 ACBD6 ACOT13 ACP1 ACSL3 ACSS3 ACTB ACTG1 ACTL6A ACTN1 ACTN4 ACTR10 ACTR1A ACTR2 ACTR3 ACYP2 ADAM10 ADAM17 ADAM9 ADAR ADD3 ADH5 ADI1 ADK AFDN AFF4 AFG3L2 AFP AFTPH AGA AGFG1 AGMAT AGPS AGT AHCY AHCYL1 AHR AHSG AIG1 AIMP1 AJUBA AK2 AK3 AK4 AKAP1 AKAP10 AKIRIN1 ALB ALCAM ALDH18A1 ALG2 ALG5 AMD1 AMFR AMIGO2 AMOTL2 ANAPC13 ANAPC16 ANGPTL3 ANKIB1 ANKRD1 ANKRD10 ANKRD17 ANLN ANP32A ANP32E ANXA4 ANXA5 ANXA7 AP1AR AP1G1 AP3M1 AP3S1 AP4S1 APH1B APLP2 APOB APP APPBP2 AQR ARF1 ARF4 ARF6 ARFGAP3 ARFGEF2 ARGLU1 ARHGAP12 ARHGAP35 ARHGAP5 ARHGEF39 ARID1A ARL1 ARL3 ARL4A ARL5A ARL6IP1 ARL6IP6 ARLN ARMC1 ARMC10 ARMC8 ARMCX3 ARPC4 ARPC5 ARPC5L ARPP19 AS3MT ASAH1 ASAP1 ASB8 ASH1L ASPH ASPM ASXL1 ATAD1 ATL3 ATP13A3 ATP1B1 ATP1B3 ATP23 ATP2A2 ATP2C1 ATP5F1B ATP5MJ ATP5MK ATP6V1A ATP6V1C1 ATP6V1C2 ATP6V1E1 ATP6V1G1 ATXN1 AUH AURKA AZI2 AZIN1 B2M B3GALT6 BAIAP2L1 BAMBI BAZ1A BAZ2A BCAS2 BCAT1 BCCIP BCL6 BCLAF1 BDH2 BEST1 BFAR BHMT2 BID BLMH BLOC1S2 BLTP3A BMP2 BNIP3 BNIP3L BPHL BPNT1 BPNT2 BPTF BRD3 BRD4 BRD7 BRDT BRI3 BSG BTAF1 BTG1 BTG3 BZW1 BZW2 C11orf58 C12orf43 C12orf75 C14orf119 C17orf75 C1D C1QBP C2CD5 C5 C6orf120 C6orf62 CA2 CAAP1 CACYBP CALD1 CALM1 CALM2 CALM3 CALR CAMK2N1 CAMTA1 CAND1 CANX CAP1 CAP2 CAPN12 CAPRIN1 CAPZA1 CAPZA2 CAST CAV1 CAVIN2 CBLL1 CBX4 CBX5 CCAR1 CCDC117 CCDC152 CCDC174 CCDC175 CCDC25 CCDC34 CCDC47 CCDC50 CCDC59 CCDC85C CCL20 CCN2 CCNA2 CCNC CCND1 CCNG1 CCNI CCNK CCNL1 CCNL2 CCSER2 CCT4 CCT6A CD164 CD2AP CD302 CD59 CDC14B CDC23 CDC27 CDC42 CDC42SE1 CDC50A CDC73 CDH17 CDH2 CDH23 CDK1 CDK2AP1 CDK4 CDKN1B CDS2 CEBPD CEBPG CEBPZ CENPN CEP20 CEP57 CEP68 CEP70 CEP78 CEPT1 CERS2 CETN3 CFH CFL1 CFL2 CGGBP1 CHCHD3 CHDH CHFR CHKA CHMP1B CHMP2B CHMP3 CHRAC1 CIAO1 CIP2A CIRBP CIRSR CISD1 CISD2 CITED2 CKAP2 CKAP4 CKS1B CLCC1 CLDN1 CLDN22 CLDND1 CLGN CLIC1 CLINT1 CLIP1 CLPTM1L CLTC CLU CMC2 CMIP CMPK1 CMTM6 CNBP CNIH4 CNN3 CNNM1 CNOT1 CNOT2 CNOT7 CNOT8 CNPY2 CNTD1 COA1 COA3 COA5 COBLL1 COCH COG5 COL2A1 COL5A2 COMMD2 COMMD3-BMI1 COMMD8 COPA COPB1 COPB2 COPS2 COPS3 COPS5 COPS8 COQ10A CORO1C COX11 COX17 COX19 COX20 COX4I1 COX5A COX7A2 COX7A2L COX7C COXFA4 CPB2 CPOX CPSF2 CPSF6 CPSF7 CPT1A CPVL CRBN CREB1 CREB5 CREM CRIM1 CRY1 CRYBG3 CRYZ CSDE1 CSTF2T CTBS CTDNEP1 CTDSPL2 CTNND1 CTPS1 CTSB CTSO CTSZ CUL2 CUL3 CUX1 CXADR CXCL5 CXCL6 CXXC5 CYCS CYP26B1 CYP51A1 CYRIB CZIB DAAM1 DAB2 DAP3 DARS1 DARS2 DBNL DCAF10 DCAF12 DCAF4L2 DCBLD2 DCDC2 DCP2 DCTD DCTN2 DCUN1D1 DCUN1D4 DDHD2 DDX17 DDX18 DDX3X DDX46 DDX5 DDX52 DDX55 DDX6 DEK DEMA1 DENND5B DENR DEPDC1 DESI2 DHCR24 DHCR7 DHRS7 DHTKD1 DHX15 DHX36 DIPK2A DKC1 DKK1 DLAT DLD DLG1 DMKN DNAJA1 DNAJB14 DNAJB6 DNAJC10 DNAJC15 DNAJC19 DNAJC2 DNAJC21 DNAJC24 DNAJC8 DNM1L DNTTIP2 DOCK4 DONSON DPH3 DPM1 DPP4 DPY19L4 DPY30 DRAM2 DROSHA DSG2 DSN1 DSP DST DSTN DTD2 DUSP1 DUSP6 DYNC1LI1 DYNC1LI2 DYNC2I2 DYNLL2 DZIP3 EBNA1BP2 ECI2 ECPAS EEA1 EEF1E1 EFCAB14 EFTUD2 EGFR EGLN1 EHMT1 EID1 EIF1 EIF2AK4 EIF2S3 EIF3A EIF3CL EIF3E EIF3J EIF4E EIF4E2 EIF4EBP2 EIF4G2 EIF4G3 EIF5 EIF5A EIF5B ELAVL1 ELL2 ELOC ELP1 EMC3 EML4 EML6 ENAH ENOSF1 ENPP1 ENSA ENTR1 ENY2 EPAS1 EPB41L2 EPC1 EPM2AIP1 EPRS1 EPS15 EPS8 ERAP1 ERBB3 ERGIC2 ERLEC1 ERP44 ERRFI1 ESD ESF1 ETAA1 ETF1 ETFRF1 EWSR1 EXOSC1 EXOSC2 EXOSC7 EXOSC9 EZH2 EZR F11R FADS1 FAF2 FAHD1 FAM107B FAM120A FAM13A FAM168B FAM169A FAM171A1 FAM204A FAM20A FAM3C FAM89A FANCL FBLIM1 FBXL3 FBXO21 FBXO22 FBXO30 FBXO4 FBXO5 FBXW11 FDFT1 FDX1 FECH FEM1B FEM1C FGB FGF2 FGFR1OP2 FGG FGL1 FH FKBP11 FKBP3 FLOT1 FLRT3 FMC1-LUC7L2 FN1 FNDC3B FNIP2 FOXA1 FOXA2 FOXN3 FOXO3 FOXP2 FTH1 FTSJ3 FYRD1 FZD5 G2E3 G3BP1 G3BP2 GABARAP GABPB1 GADD45GIP1 GALC GALNT1 GAMT GART GATAD1 GATAD2A GATC GATM GCFC2 GCLC GCLM GCSH GDE1 GDI2 GET1 GFPT1 GGCX GGNBP2 GGPS1 GHITM GID8 GINS1 GINS4 GIT2 GJA1 GLB1 GLCCI1 GLIPR1 GLO1 GLOD4 GLRX2 GLRX3 GLRX5 GLT8D1 GLUD1 GLUL GLYR1 GMFB GNAI2 GNAI3 GNB1 GNG12 GNG5 GNPTAB GNS GOLGA2 GOLGA7 GOLGA8B GOLGB1 GOLM1 GOLT1B GOPC GORASP2 GOT1 GPAM GPATCH4 GPBP1 GPN3 GPR37 GPS2 GRB2 GRSF1 GSPT1 GSTK1 GTF2A2 GTF2F2 GTPBP8 GTSE1 GUF1 GXYLT1 H1-0 H2AZ2 H2BC12 H3-3B HADHB HAPSTR1 HAT1 HAUS3 HBP1 HBS1L HDAC1 HDAC2 HDGF HDLBP HEATR1 HEATR5A HECTD1 HERC4 HEXIM1 HIC2 HIGD1A HMGA2 HMGB2 HMGCR HMGCS1 HMGN1 HMGN4 HNMT HNRNPA0 HNRNPA2B1 HNRNPA3 HNRNPAB HNRNPC HNRNPD HNRNPF HNRNPH3 HNRNPR HNRNPU HNRNPUL1 HOOK3 HOXA10 HOXA3 HP1BP3 HPF1 HPS1 HPS4 HSBP1 HSD17B11 HSDL1 HSDL2 HSP90AA1 HSP90B1 HSPA13 HSPA5 HSPA8 HSPA9 HSPD1 HSPH1 HTATIP2 HTATSF1 IARS1 IARS2 ICAM1 ID2 IDH1 IDH2 IDH3A IDI1 IER3 IER3IP1 IFNAR1 IFNGR1 IFRD1 IFT80 IGDCC3 IGF2 IGF2BP1 IGF2BP2 IGF2BP3 IKBIP IL10RB IL13RA1 IL17RB IL18 IL1RAP ILF2 IMMT IMP3 INHBE INTS14 IPO7 IPO9 IQCB1 IQGAP1 IQGAP2 IREB2 IRF2BP2 IRS1 IRS2 ISCA1 ISG20L2 ITGAV ITM2B ITSN1 IVNS1ABP JAG1 JAGN1 JAK1 JAM3 JAZF1 JKAMP JMJD1C JOSD1 JUN JUND KANK4 KARS1 KATNBL1 KCTD10 KCTD9 KDELR3 KDM5B KDM6A KGD4 KHDRBS1 KHNYN KHSRP KIAA1143 KIF1C KIF20A KIF23 KIF2A KIF3B KIF5B KLB KLF3 KLHDC10 KLHL27 KLHL5 KLHL7 KLHL8 KMO KMT2A KMT2E KMT5B KNG1 KPNA1 KPNA3 KPNA4 KPNB1 KRCC1 KRR1 LACTB2 LAMA5 LAMB1 LAMC1 LAMP1 LAMTOR3 LAPTM4B LARP1 LARP4 LARP6 LATS2 LBR LENG9 LEO1 LEPROT LETMD1 LGALS8 LGR4 LIMA1 LIMS1 LLPH LMAN1 LMBR1 LMO4 LONP1 LONRF1 LOX LPAR6 LPGAT1 LPP LRIF1 LRIG3 LRP10 LRP6 LRRC1 LRRC58 LRRC8A LRRFIP1 LSG1 LSM5 LTV1 LYRM2 LYRM7 LYZ M6PR MACROH2A1 MAL2 MAN1A1 MANSC1 MAOA MAP1LC3B MAP2K1 MAP2K7 MAP3K20 MAP4K4 MAPK1 MAPK1IP1L MAPK6 MAPKAP1 MAPRE1 MAPRE2 MARCHF6 MARCKS MARCKSL1 MARK3 MASP1 MASTL MAT2A MATN3 MATR3 MAU2 MBNL1 MBTPS1 MCC MCCC2 MCFD2 MCM4 MCM6 MCM8 MCMBP MCMDC2 MDH1 MDH2 MDN1 ME1 MED11 MED28 MED31 MED8 MEF2A MEGF9 MEMO1 MESD METAP2 METTL21A METTL23 METTL5 METTL9 MEX3A MFAP1 MGLL MIA3 MIB1 MIDN MIGA1 MIMS2 MIS18A MIX23 MKRN2 MLLT11 MMACHC MMADHC MMUT MORF4L1 MPC1 MPC2 MPDZ MPLKIP MRFAP1 MRFAP1L1 MRI1 MRM2 MRPL13 MRPL19 MRPL3 MRPL42 MRPL44 MRPL47 MRPL51 MRPS10 MRPS16 MRPS28 MRPS33 MRPS35 MRS2 MRTO4 MSL1 MSMO1 MTA2 MTAP MTCH2 MTDH MTF2 MTFR1 MTHFD2 MTHFS MTIF3 MTMR12 MTMR2 MTPAP MTSS1 MTTP MTUS1 MUC15 MYH9 MYL12B MYNN MYO19 MYO1B MYO1C MYO6 MYRF MZT1 NAA15 NAA25 NAA50 NAAA NAB1 NACC2 NAMPT NAP1L1 NAPG NARS1 NARS2 NCBP1 NCBP3 NCOR1 NDC1 NDFIP1 NDFIP2 NDRG4 NDUFA6 NDUFAF4 NDUFB6 NDUFS1 NEK7 NEK9 NELFE NEMF NFATC2IP NFE2L1 NFE2L2 NFIL3 NFKBIA NFKBIZ NFX1 NFYB NID1 NIPA2 NIPSNAP1 NIPSNAP2 NKAPD1 NKIRAS1 NLK NLRP1 NMD3 NME4 NME7 NMT2 NOAZFP NOB1 NOL7 NOL8 NOLC1 NOMO1 NOP58 NPEPPS NPM1 NPTN NQO1 NR2F1 NR2F2 NR3C1 NRAS NRDC NREP NRP1 NSD2 NT5C2 NT5C3A NT5DC1 NTS NUCKS1 NUCLEOLIN NUDT21 NUDT4 NUFIP2 NUP50 NUP54 NUP58 NUS1 NUSAP1 NXN OGFOD1 OGT ONECUT2 OPN3 OSBP OSBPL3 OSBPL8 OSBPL9 OSER1 OSTM1 OXA1L OXR1 PA2G4 PABPC1 PACSIN2 PAFAH1B2 PAGR1 PAH PAICS PAIP1 PAIP2 PAK2 PAM16 PANK2 PANK3 PAPOLA PAPSS1 PAPSS2 PARD3 PATL1 PAWR PAX6 PBK PCBP2 PCDH17 PCGF3 PCK2 PCMTD2 PCNA PCNX4 PCOLCE2 PCSK5 PCSK6 PCYOX1 PDAP1 PDCD10 PDCD2 PDCD4 PDCD7 PDE8A PDHX PDIA3 PDIA4 PDIA6 PDLIM1 PDLIM5 PDS5A PDXK PDZK1 PECR PEPD PERP PEX13 PFDN1 PFDN2 PFN1 PGAM1 PGD PGK1 PGRMC1 PGRMC2 PHACTR2 PHAX PHB1 PHC1 PHF12 PHF19 PHIP PHKB PHLDA1 PHLDB2 PHYH PI4K2B PIAS1 PICALM PIGH PIGK PIH1D2 PIKFYVE PIP4P1 PITPNA PKIB PKN2 PKP2 PLAC8 PLG PLIN2 PLIN3 PLOD2 PLPBP PLPP1 PLPP3 PLPP5 PLRG1 PMPCB PMS1 PNN PNPLA8 PNPT1 PNRC1 PNRC2 POFUT1 POGZ POLDIP2 POLR1D POLR2C POLR2J POLR2K POLR3A POLR3E POLR3G POLR3H POLR3K PON2 PON3 POP7 PP2D1 PPA1 PPHLN1 PPIA PPIC PPIG PPIL4 PPM1A PPP1CB PPP1CC PPP1R12A PPP1R2 PPP2CA PPP2R2A PPP2R5C PPP3CA PPP4R1 PPP6C PPP6R3 PPT1 PRAME PRDX1 PRDX3 PRDX6 PRELID1 PRELID3B PRKAA1 PRKACB PRKAR1A PRKAR2A PRKCI PRKD1 PRKRA PROS1 PROX1 PRP4K PRPF40A PRPSAP1 PRPSAP2 PRR11 PRR13 PRRC2C PRSS23 PRXL2A PRXL2C PSAP PSEN1 PSIP1 PSMA1 PSMA2 PSMB1 PSMB2 PSMC2 PSMC6 PSMD12 PSMD14 PSMD5 PSMD7 PSME3 PSPH PTCD3 PTGDR2 PTGES3 PTGR2 PTP4A1 PTP4A2 PTPN12 PTPN3 PTPN9 PTPRA PTTG1IP PUM1 PVR QDPR QNG1 QPRT RAB10 RAB11FIP1 RAB14 RAB1A RAB21 RAB27A RAB2A RAB3GAP2 RAB5A RAB6A RAB7A RAB8B RABEP1 RABGAP1 RABGGTB RAC1 RACGAP1 RAD1 RAD18 RAD21 RAD23A RAD23B RAD51AP1 RAI1 RAI14 RAMAC RAN RANBP2 RANBP9 RAP1B RAP1GDS1 RAP2A RARB RARS2 RBBP4 RBBP6 RBBP9 RBM12 RBM17 RBM18 RBM25 RBM28 RBM3 RBM33 RBM39 RBM4 RBM47 RBM8A RBMS1 RBP4 RBPJ RBPMS RCAN1 RCN1 RDH11 RDX RECQL RERE REV1 RFC1 RFC4 RFC5 RFFL RFPL4B RFWD3 RGS2 RHNO1 RHOA RHOB RHOBTB3 RHOQ RHOU RIDA RIOX2 RMND5A RND3 RNF103 RNF11 RNF115 RNF13 RNF2 RNF38 RNF44 RNMT RO60 RPA3 RPAP3 RPF1 RPF2 RPL15 RPL17 RPL23 RPL23A RPL31 RPL32 RPL34 RPL6 RPL9 RPP30 RPRD1A RPS23 RPS27L RPS29 RPS3 RRAGC RRBP1 RRM1 RRM2 RRP15 RRP7A RSL1D1 RSL24D1 RSRC1 RTCA RTN4 RTRAF RUFY2 S100A11 SAP18 SAPCD2 SAR1A SAR1B SART3 SASS6 SAT1 SATB1 SCAF11 SCARB2 SCCPDH SCD SCFD1 SCN9A SCO1 SCOC SCRN1 SCRN3 SDAD1 SDC2 SDCBP SEC22B SEC23A SEC24A SEC24D SEC31A SEC62 SEC63 SEL1L SELENOK SELENOP SELENOS SELENOT SEMA6A SENP5 SEPHS2 SEPSECS SEPTIN11 SEPTIN7 SERBP1 SERINC1 SERINC3 SERP1 SERPINA1 SERPINB1 SERPINC1 SERPINE1 SERPINE2 SERPING1 SERTAD2 SESTD1 SET SETD2 SETD5 SETD6 SETD7 SETX SF3A1 SF3A3 SF3B1 SF3B3 SFPQ SFT2D1 SFXN1 SGK3 SH2B3 SH3GLB1 SHANK2 SHMT2 SIAH1 SIN3A SINHCAF SIRT1 SKAP2 SKIL SKP2 SLAIN2 SLC12A2 SLC16A7 SLC17A5 SLC1A4 SLC22A3 SLC22A9 SLC25A13 SLC25A17 SLC25A24 SLC25A3 SLC25A32 SLC25A36 SLC2A6 SLC31A1 SLC35B2 SLC35F5 SLC38A1 SLC38A10 SLC38A2 SLC44A1 SLC71A1 SLC7A11 SLCO2B1 SLTM SLU7 SMAD3 SMAD5 SMARCA4 SMARCA5 SMARCC2 SMC4 SMC6 SMCHD1 SMDT1 SMIM13 SMIM15 SMIM20 SMNDC1 SMS SMYD3 SNAP29 SNAPIN SNRNP200 SNRNP27 SNRPB2 SNRPD1 SNRPG SNTB1 SNU13 SNX2 SNX3 SNX4 SNX5 SNX6 SOAT1 SOD2 SON SORT1 SOX4 SOX9 SP100 SP3 SP8 SPATS2 SPATS2L SPCS1 SPCS3 SPOP SPP1 SPRED2 SPTBN1 SPTSSA SREBF1 SRI SRP68 SRP72 SRPRB SRSF10 SRSF11 SRSF3 SRSF6 SRSF9 SS18L1 SSBP3 SSR1 SSR2 SSR3 ST13 ST3GAL6 STAG2 STAM STARD3NL STAT1 STAU1 STC2 STK17A STK24 STMN1 STMP1 STRBP STRN3 STT3A STX16 STX18 STX7 SUB1 SUCLG1 SUCLG2 SUGP2 SULT2A1 SUMO1 SUMO2 SUMO3 SUN1 SUPT4H1 SUPT7L SURF1 SUZ12 SVIP SYF2 SYNCRIP SYNJ2 SYT7 TAB2 TACC1 TAF7 TAF9 TAOK1 TAOK3 TARS2 TATDN1 TAX1BP1 TBC1D15 TBC1D4 TBC1D5 TBC1D8 TBC1D8B TBC1D9 TCEA1 TCEA3 TCEAL1 TCEAL9 TCF4 TCIM TCP1 TCTN3 TEAD1 TENT4B TENT5A TERB2 TERF2 TES TEX30 TFAM TFB2M TFCP2 TFPI TGFB2 THEM4 THOC1 THOC5 THRAP3 THRB TIA1 TIAL1 TIMCC TIMM10 TIMM17A TIMM23 TIMM8B TIMM9 TIMP3 TJP1 TM4SF4 TM9SF3 TMCO1 TMED10 TMED2 TMED4 TMED6 TMEM106B TMEM123 TMEM135 TMEM144 TMEM14A TMEM165 TMEM167A TMEM17 TMEM179B TMEM184C TMEM192 TMEM209 TMEM223 TMEM242 TMEM245 TMEM267 TMEM33 TMEM41A TMEM43 TMEM50A TMEM59 TMEM87A TMEM97 TMPO TMT1A TMTC3 TMTC4 TMX1 TNFAIP1 TNFRSF11B TNKS TNPO1 TNRC6A TOM1L1 TOMM20 TOMM22 TOMM7 TOMM70 TOP2A TOPBP1 TOR1AIP1 TOX3 TPD52 TPGS2 TPM4 TPP1 TPRKB TPT1 TPX2 TRA2A TRA2B TRAK1 TRAM1 TRAPPC13 TRIM24 TRIM33 TRIM4 TRIM59 TRMT112 TRNP1 TSC22D2 TSG101 TSNAX TSPAN13 TSPAN3 TSPYL4 TSR1 TTC17 TTC23 TTC3 TTK TTR TUBA1A TUBB TUBB2B TUBB6 TUBD1 TUT4 TVP23B TVP23C TXLNG TXN2 TXNDC12 TXNDC15 TXNDC5 TXNDC9 TXNL1 TXNL4B TYMS TYW3 TYW5 U2SURP UBA3 UBA5 UBAP1 UBE2B UBE2D1 UBE2G1 UBE2K UBE2N UBE2Q1 UBE2R2 UBE2V1 UBE2V2 UBE3A UBL3 UBLCP1 UBQLN1 UBXN4 UCHL5 UCK2 UFM1 UGDH UGGT1 UGP2 UNC50 UQCR11 USO1 USP10 USP14 USP22 USP25 USP37 USP42 USP47 USP48 USP53 USP9X UTP6 UTRN VAMP3 VAPA VBP1 VCAN VCL VCP VDAC1 VEZF1 VEZT VIL1 VMP1 VPS13A VPS29 VPS36 VPS37A VPS54 VRK1 VSNL1 VTA1 WAC WASL WBP11 WDR1 WDR12 WDR26 WDR33 WDR43 WDR72 WDR82 WEE1 WNK1 WSB1 WSB2 WWP1 XIAP XPO1 XPOT XPR1 XRN2 YAF2 YARS1 YBX3 YEATS4 YES1 YIPF5 YIPF6 YME1L1 YPEL5 YTHDC1 YTHDF2 YTHDF3 YWHAB YWHAE YWHAH YWHAQ YWHAZ YY1 ZBED11 ZBTB21 ZBTB35 ZBTB38 ZBTB5 ZC2HC1A ZC3H11A ZC3H15 ZCCHC10 ZCCHC9 ZCRB1 ZDHHC2 ZDHHC3 ZEB1 ZFAND5 ZFAND6 ZFHX3 ZFP36L2 ZFR ZMIZ1 ZNF106 ZNF134 ZNF146 ZNF207 ZNF217 ZNF24 ZNF281 ZNF367 ZNF655 ZNF664 ZNF670 ZNF791 ZNF93 ZRANB1 ZWILCH
Column: 13046_2021_1884_MOESM6_ESM.xlsx-Huh7-Gene
Caption: identified 74 genes with lengthened 3′UTR in CPSF6 knockdown Huh-7 cells (Fig. 4h and **Supplementary Table S3**)  Additional file 6 Supplementary Table S3. The 3′UTR shortened genes in CPSF6-OE HL-7702 cells and the 3′UTR lengthened genes in CPSF6-KD Huh7 cells

Genes (219): ABHD15 ACTG1 ACTN1 ACTR2 ACTR3 ACTR3B AGAP1 ALDH7A1 AMMECR1L ANP32B ANXA7 AP1G1 ARGLU1 ARHGEF10 ARL6IP5 ATP1B3 BAG1 BASP1 BAZ1A BAZ2A BCAT1 BPNT2 BSG BZW2 C1D CAST CCAR1 CCDC25 CCDC59 CCDC6 CCT4 CDC42 CDC42SE1 CDK2AP1 CDYL CEBPZ CFL1 CLASP2 CLIC1 CLIC4 CLINT1 CLPTM1L COL12A1 COL4A4 COL5A1 COPA COPZ1 COTL1 CPOX CPS1 CSDE1 CTSB DAP3 DDX18 DKK1 DNAJC15 DPM1 DPY19L1 E2F3 EFCAB14 EHMT1 EIF1B EIF3A ENSA ERO1A EXT2 EZR FAM107B FBXO30 FBXO9 FH FTH1 GART GGPS1 GLYR1 GNA12 GNS GOLGA8A GPN3 GRB2 GTF2B GTF2F2 GTPBP4 GXYLT1 HACD1 HDGF HOXA10 HP1BP3 ICMT IPO7 ITGB5 ITM2B KANSL2 KDM5B KIFBP KMT2E KNOP1 LAMA5 LAMC1 LAMTOR3 LARP7 LARS1 LIMCH1 LMO4 LONP1 LPL LRRC1 LSM6 LTV1 MAPK1 MAPK1IP1L MAPRE2 MARCKS MBD2 ME1 MITD1 MLX MRPS16 MRPS33 MTA2 MTX2 MYC MYH9 MYO19 NACC2 NCBP3 NDUFA6 NDUFB6 NEK7 NEMP1 NENF NFATC2IP NPEPPS NQO1 NSFL1C NUP50 NUP98 OAZ1 PABPC1 PCNA PCOLCE2 PDAP1 PDE3A PDHA1 PIGM POLR3E PPP1CB PPP1CC PPP2R2A PRDX3 PSMB1 PTPN11 PTS PUS3 QRICH1 QSOX2 RAB3GAP2 RABGGTB RABIF RAN RCN1 RFX5 RHOA RNF182 RPL15 RTF1 RYBP SAPCD2 SAR1A SDE2 SH3BP5 SLC25A37 SLC35A1 SLC46A1 SLC4A7 SLC6A6 SNF8 SNRPG SP1 SPINK5 SPTSSA SRI STAT5B STC2 SUCLA2 SUMO1 SUPT4H1 SYAP1 TAF12 TBC1D9B TDP2 TEAD1 TIMM10 TMEM179B TMEM59 TNFSF9 TOPBP1 TPM4 TPMT TPRKB TRIP13 TRUB2 TSPYL4 TTC38 TUBB TWSG1 TXNDC5 TXNL4B UBA6 UBE2R2 UBE3C UNG USP10 VBP1 VPS29 VPS35L YTHDC2 ZCRB1 ZNF503
Column: 13046_2021_1884_MOESM7_ESM.xlsx-Overlap-3_UTR_shortened_genes_in_CPSF6_OE_HL7702_cells
Caption: simultaneously influenced under both CPSF6-overexpressing and knockdown conditions, yielding seven candidates (Fig. 4i and **Supplementary Table S4**)  Additional file 7 Supplementary Table S4. The list of genes with altered 3’UTR shared by HL-7702 and Huh7 cells

Genes (74): A2M AFF4 AMFR ATP5MJ ATP5MK BEST1 BLTP3A BTG3 CAP1 CCN2 CCNI CDK2AP1 CDS2 CMC2 CMPK1 COPB1 COX7C DDHD2 DHTKD1 EIF2AK4 ENOSF1 EPAS1 ETF1 FADS1 FBXW11 FKBP3 FOXA2 H1-0 HEATR5A HIC2 IARS2 IDH1 IDH2 IGF2 IL18 KHDRBS1 LPP MARCKSL1 MFAP1 MRPL47 MRPS28 MRPS33 MRPS35 NOL8 NQO1 NRP1 PABPC1 PCNA PLAC8 PON3 PP2D1 PPP1CC PRDX1 RAD1 RBP4 RPL23A RPS23 RRP7A SLC38A2 SLC44A1 SMDT1 SNRNP200 SNX5 SUGP2 TAF9 TIMCC TMEM123 TPGS2 TXN2 TYW5 UTP6 YARS1 ZCRB1 ZDHHC2
Column: 13046_2021_1884_MOESM7_ESM.xlsx-Overlap-3_UTR_lengthened_genes_in_CPSF6_KD_Huh7_cells

Genes (7): CDK2AP1 MRPS33 NQO1 PABPC1 PCNA PPP1CC ZCRB1
Column: 13046_2021_1884_MOESM7_ESM.xlsx-Overlap-Overlap

Paper: PMC7923339
